Paper: PMC12802690
Source: Rummagene, which extracts columns of genes from supplementary tables. Genes are given as human symbols even where the study used another organism, and not in the table's order.

Column: mmc15.csv--Gene
Genes (259): ABCE1, ACTB, ADNP, ADSL, AFF2, AHDC1, AKAP11, ALDH5A1, ANK2, ANK3, ANKRD11, ANKRD12, ANP32A, AP2S1, ARF3, ARHGEF9, ARID1B, ARX, ASH1L, ASXL3, ATRX, AUTS2, BAZ2B, BCKDK, BCL11A, BRAF, BRSK2, CACNA1A, CACNA1C, CACNA1E, CACNA1G, CACNA2D3, CAMTA2, CAPRIN1, CASK, CASZ1, CDKL5, CELF4, CHAMP1, CHD2, CHD3, CHD7, CHD8, CIC, CNOT3, CORO1A, CPSF7, CREBBP, CSDE1, CSNK2A1, CTCF, CTNNB1, CUL1, CUL3, DAGLA, DDX3X, DEAF1, DHCR7, DIP2A, DLG4, DMPK, DNM3, DNMT3A, DPYSL2, DSCAM, DYNC1H1, DYRK1A, EBF3, EHMT1, EIF2S3, EIF3G, ELAVL3, EP300, FAM120A, FMR1, FOXG1, FOXP1, FOXP2, GABRB2, GABRB3, GFAP, GIGYF1, GIGYF2, GNAI1, GRIA2, GRIA3, GRIN1, GRIN2A, GRIN2B, H1-4, HCN4, HDLBP, HECTD4, HERC1, HIVEP2, HNRNPH2, HNRNPU, HRAS, IQSEC2, IRF2BPL, KANSL1, KATNAL2, KCNB1, KCNQ3, KDM2B, KDM3B, KDM5B, KDM5C, KDM6B, KIAA0232, KLHL20, KMT2A, KMT2C, KMT2E, KMT5B, LDB1, LRRC4C, LZTR1, MAGEC1, MAGEC3, MAGEL2, MAGI2, MAP1A, MBD5, MBOAT7, MECP2, MED13, MED13L, MEF2C, MEIS2, MKX, MSL3, MTOR, MYCBP2, MYT1L, NAA15, NACC1, NBEA, NCKAP1, NCOA1, NEXMIF, NF1, NIPBL, NLGN2, NLGN3, NLGN4X, NR3C2, NR4A2, NRXN1, NRXN2, NRXN3, NSD1, NUP155, OR4P4, PACS1, PAH, PAX5, PCCB, PCDH19, PHF12, PHF2, PHF21A, PHF3, PHIP, POGZ, POMGNT1, PPP1R9B, PPP2R5D, PPP5C, PREP, PRR12, PRR14L, PSMD11, PSMD12, PSMD6, PTCHD1, PTEN, PTK7, PTPN11, RAI1, RALGAPB, RB1CC1, RELN, RERE, RFX3, RIMS1, RORB, RUNX1T1, SATB1, SCN1A, SCN2A, SCN8A, SETBP1, SETD1A, SETD2, SETD5, SHANK2, SHANK3, SIN3A, SKI, SLC22A11, SLC6A1, SLC9A6, SLF2, SMARCA2, SMARCA4, SMARCC2, SON, SOS2, SOX5, SP4, SPAST, SRCAP, SRPRA, SRRM2, STAG1, STXBP1, SV2A, SYN1, SYNGAP1, TANC2, TAOK1, TBCEL, TBCK, TBL1XR1, TBR1, TCF20, TCF4, TCF7L2, TEK, TLE3, TLK2, TM9SF4, TRAF7, TRIM23, TRIO, TRIP12, TSC1, TSC2, TSHZ1, TSHZ3, UBAP2L, UBE3A, UBR1, UPF3B, USP9X, VEZF1, VPS13B, WAC, WDFY3, XPO7, YY1, ZBTB20, ZBTB21, ZMYM2, ZMYND8, ZNF136, ZNF292, ZNF462
